Paper: PMC8119477
Source: Rummagene, which extracts columns of genes from supplementary tables. Genes are given as human symbols even where the study used another organism, and not in the table's order.

Column: 41598_2021_Article_89540.nxml--Genetic_polymorphisms
Genes (6): AKT1 COMT DISC1 DRD3 MET TPH2
